Paper: PMC8920498
Source: Rummagene, which extracts columns of genes from supplementary tables. Genes are given as human symbols even where the study used another organism, and not in the table's order.

Column: ijmm-49-05-05113.nxml--Variant_significance
Caption: regions containing single nucleotide polymorphisms (SNPs) were also included to control for sample cross-contamination (**Table II**)  List of five regions containing SNPs integrated in our panel for detecting putative cross-contamination between samplesEGFREIF1AYKDRSLC28A1TP53
Genes (10): ALK BRAF EGFR ERBB2 KIT KRAS MAP2K1 MET NRAS PDGFRA
